Paper: PMC8685427 (part 3 of 3)
Source: Rummagene, which extracts columns of genes from supplementary tables. Genes are given as human symbols even where the study used another organism, and not in the table's order.

Column: DataSheet9.XLSX-DMPs-Gene_Name_x_x
Caption: Click here for additional data file
Genes (1296): LPIN3, FANCE, ZDHHC18, AASDH, BLOC1S5, E2F6, EXOC1, RPL15, ZNF394, RIN1, ZNF605, WDR54, OGFRL1, KATNBL1, PMS1, ZNF19, PGAP2, MPDU1, MRPS23, MYOZ2, SRRT, RBIS, WIZ, RELL1, NEMP1, ROGDI, VPS33B, MLXIPL, CTDNEP1, KCTD6, DRC2, ATXN2L, TTC19, DCC, STOML1, CGRRF1, RBM24, ETV6, STAC, PDLIM4, CACNA1G, RACGAP1, VRK3, PPCS, MRPS9, F3, CENPP, CEP295, PUM2, HBQ1, ANPEP, FAM229A, SPX, DNAAF2, LINS1, MINPP1, SEPTIN11, GPBP1, POLI, SLC35E4, UBE2V2, SLC25A17, ESCO1, TMEM150C, NDOR1, ADAMTSL1, SLC16A12, PCED1A, KCNB2, BBS10, COL18A1, RBM43, CLEC3B, BDP1, ERC2, SNX13, RFX1, TSSK2, ALMS1, ZBTB26, NADK2, PIM1, ZNF644, KIAA0753, ANAPC5, BAG6, TRANK1, SGMS1, USP2, CITED4, ZNF341, POLR1E, HP1BP3, PCSK5, MSANTD2, ADAMTS4, MED4, GPS1, PPP1R13L, MIER1, GOLPH3L, KBTBD11, UBOX5, LTBP4, TIGD2, MADD, GALK1, TLE5, NCOA2, FBXO11, PPME1, RAB3D, ZNF274, PLD3, APOLD1, SLC2A13, ZDHHC14, NOL12, ARHGAP33, ASCC3, HSPB3, CNOT3, HMGCR, ZNF177, HIVEP3, GLT8D2, EYA4, RETREG3, HOXB4, OSTC, IMPACT, PTPRK, ALKBH5, FOXG1, SHQ1, ATOSA, CRBN, FAM78B, RHBDD2, ZNF184, ZNF713, ADI1, CORO6, RETREG1, FRMD3, GNB3, AVIL, TRIM3, ARHGDIA, BOC, DBN1, CCDC126, B4GALT1, POLD1, POLR3B, MLLT6, SPG21, ZMYM1, TSN, ZNF705A, NCR3LG1, ZFP36L1, KLHL17, EXTL2, CEP19, NSD2, SHC4, ZNF596, RDH10, HAUS4, APPL2, GTF3C4, CCER2, KIF17, YIPF5, SMYD5, SNAP91, RYK, STK40, PIK3CB, RASSF9, MAP9, SNAPC4, LRR1, ZNF382, MED26, MDM2, GDE1, HELQ, CDC27, STK17A, KCNK1, SLC60A2, DIDO1, ARID1B, KLHL24, SCN5A, ERCC2, ACAD9, CHD6, SMOX, CRIP2, AKIRIN2, B3GALNT1, PPP5C, MRPS6, DNAJB9, CHERP, ZNF202, RBMS2, LARP1, CCDC186, IFI6, PDF, SPEG, ALKBH3, DLGAP3, SAMD9, ZNF75A, TROAP, USPL1, SLC41A2, TLR2, ZNF268, GALNT7, ASXL1, FLAD1, AGO1, RESF1, CARS2, PPP1R9A, PTER, MIB2, CEP78, PHYHD1, IQCB1, PARN, SAMD15, EHMT2, ZFC3H1, JAM2, ZNF25, SATB2, DPP7, ZNF10, CC2D1A, SMIM20, SF3A2, FLOT2, ARHGEF3, RASA2, ZGRF1, PPP1R13B, HELB, ERI2, TAF1C, RECQL5, BRD10, ISL2, MSS51, MPPE1, KMT2D, BTBD8, LDB3, CCPG1, NFKB2, MOB2, ACOX2, POLD2, ZBTB37, FXYD5, MKKS, MAP2K3, NUDT16L1, BRI3, PRKAR2A, ADAM15, ICAM1, GNA11, NR3C2, DGKE, DHX16, PLTP, TRIB2, SIPA1L1, CDKN1B, PADI4, SPRED1, TNFRSF21, TOPORS, EML3, FBXO9, PPP1R3A, TRABD, TSC2, CMTM8, RSKR, PTPN2, DGCR8, ZNF853, MNMIP1, USP33, SUSD4, ZNF667, TOP3B, LTBP3, GABRB3, PNMA8A, VPS9D1, ESPNL, ZYX, SEMA4C, PRELP, ZFP69, GDF9, KPNA3, NELFB, CSDE1, MET, ACP1, SPATA6, SLC10A5, GSE1, GAS2L2, CPSF1, HAGHL, TBX3, PLEKHA6, TTI2, FBXO43, SORCS3, TAB1, CASP4, RAB29, NCOA3, TMUB2, TRIM27, ADAMTSL4, STIM2, BICD2, TUT4, SH2B1, INA, ZNF470, MED15, CASZ1, SETD2, PACS1, LAMC1, MAP1LC3A, BICRA, DBNDD1, ZKSCAN7, THEMIS, ERGIC3, KLC4, TMEM132D, NEFH, KMT2B, SYT12, NQO2, SLC37A3, CENPT, SLC25A20, UHRF2, KANSL3, ZNF557, SGCA, NAA60, SLC9A1, TASOR, ST3GAL5, CRIP1, LSP1, POGZ, IQSEC1, FBXO8, TMC4, ATXN7L3, DCHS1, ACY1, RB1, KIF21A, ATAD5, AUNIP, ZMYM6, SPATA2, KCTD11, GCAT, ZNF414, ARPP21, OSCP1, SIRT2, MYL3, TRIM46, ZNF639, PRKD3, DNMT3A, FZD9, LRRC41, DZIP1L, IFT25, EP300, ZNF597, FAM78A, DOP1A, SPPL2B, PRELID2, GLI1, PET100, PGAM5, CYP2U1, IL23A, POGLUT1, TMEM17, ZNF606, RNASEH2B, UNC13B, STEAP2, LTB, RALGPS2, RTTN, MAPK7, TUBGCP6, DHRS12, CD151, USP25, DAAM1, B3GNT5, KLF5, NFE2, SORBS1, GABPA, RNF139, CD276, CHRNG, HMGN4, H2BC15, HAS3, PTPN23, FRMPD1, TGM2, ATP2A1, CYLD, REX1BD, SH3GLB2, ADSS2, ZBTB44, GSK3A, HSPB7, DNAJC28, FAM234B, NPEPPS, ZFP90, CDCA7L, LIN7B, CAPN15, ELP5, PRDM15, VPS33A, MON1A, UNC93B1, CRIPT, PRKG1, ARL4A, MCUR1, GHR, AGER, PHYKPL, TIGD7, TAF12, CDK20, HGFAC, FAABTP, JADE2, AURKC, MED13, JRKL, ZNF484, UBE2M, NFKBIZ, RPS6KA1, ZNF84, ARRDC1, CD36, NOTCH3, DYRK1A, FBXO32, UBE2Q1, SEPTIN5, TNFSF18, RYR3, CACUL1, SLC6A9, PRTG, ZNF132, CIT, LACTB, CLUH, NUP205, GNAQ, IGFLR1, DBI, INHBE, CDC42EP5, SKIC2, MKX, MAP10, PSIP1, JAKMIP3, ZNF217, ZNF770, SLC25A22, PP2D1, MRPL35, EDRF1, KNL1, MMP15, PTX3, TRIM41, EPHA7, HLX, CMIP, AP4S1, THOC7, DNAJC4, TMEM190, SUCO, PPIP5K1, SBF1, CPED1, EZR, LXN, NFIA, GPS2, RANBP6, WDR5B, UQCC1, PLAA, XRCC1, MLXIP, RNPEPL1, FBXL5, CRYBG3, MSLN, STIL, CDPF1, CCNF, STAT3, UBL7, MKI67, PPARD, EVL, ERGIC1, ZNF524, ZNF197, RHEB, MSMO1, STK33, MYO5B, MAP3K10, RNF7, RNF157, KCNQ4, NLGN1, TUT7, WDR59, ZDHHC1, MAP4K2, KLHL9, SKP2, METTL21A, LPGAT1, ACTN1, PPFIA1, KLC3, LRIG3, ZBED8, CDC37L1, GYS1, SYVN1, DIP2B, PGS1, MST1R, HAP1, ATL1, ADAMTS7, USP45, AKAP13, ZUP1, ZC3H6, MGA, N4BP2, PPP1R36, USP7, FBXL4, FOXP4, FBXL6, GPD1, COX7A1, RLF, ADAMTS10, XPO1, EFNB3, PRDX1, CCN2, SLC1A1, ENOPH1, PRMT2, SPIB, TBC1D24, ASAP1, WSB2, PDE8A, AGPAT5, ADGRE5, MAPK15, PRMT7, MBTPS1, TSHZ1, CEP20, MEF2A, NOL11, METTL25, POLR3A, FABP7, AGO3, NAT1, AP5Z1, HAUS6, RIT1, CEP85L, CDH6, NSMF, PTGFR, GGNBP2, RNASE2, STRN4, RORA, SNIP1, DNAJA4, RIF1, BCHE, HERC4, ZNF318, PARP16, ST6GALNAC6, GGT1, QRICH2, IL18R1, BCCIP, B4GALNT1, CENPC, IGFBP2, HSDL1, MRPL19, CFAP91, MEF2D, NR2C2, TESK1, TCEA2, ZFTRAF1, HEATR5A, GRK5, QRSL1, N4BP3, METTL8, PNPLA2, NT5C3A, CCDC57, PYGB, PIP5K1A, HOXA3, VARS2, TNNT1, LMF1, BLM, ABHD4, TSPAN12, MYCL, TBPL1, PATZ1, PPFIA3, CENPF, HDHD3, CAMTA2, NOP58, ADAMTS6, IL27, SCAMP4, SCN10A, CCDC174, NAV2, SLF1, ZNF800, RBM4B, ZFP30, ANKRD49, HGH1, DDX6, LMO2, RIPOR1, LRRCC1, PPP1R27, CLASRP, CARHSP1, CHST9, FAM234A, CELSR3, ZNF354B, CCDC171, ANAPC2, TULP1, ZNF432, SNAPC1, PDCD1, YWHAB, SYNJ1, ZNF248, ZNF70, ZNF514, GGPS1, STXBP2, SNAPC3, FAM111B, ACVR1, RFXANK, ISCA2, YEATS4, MBNL2, CCP110, VPS54, TRIM24, HCRTR1, RSBN1, TRMT13, ORC3, SNX19, CRACR2B, MRPS30, DHX30, SPAG5, GSTM1, POLK, WT1, KCTD17, ATXN7, PTPRD, NCKAP5, PEG3, GABPB1, SH3TC2, DCBLD1, HOMER3, CD274, SPSB2, UAP1L1, ESRRA, SIX5, GCC2, DCUN1D2, MINAR1, MYO1D, TSSC4, BRD9, SLC27A4, TMEM64, GON7, SLITRK5, ZSCAN26, SLC25A27, PRDM2, CEMIP2, ATAT1, LMTK3, SULT4A1, NFKBIA, PTPN3, IGF2, ACKR4, IFNGR1, MALSU1, SCAF8, MTMR9, CORO1C, ATP13A2, FURIN, POC1B, ATG16L2, IFFO2, BLTP3B, APBA3, CUL5, TNRC6A, TMEM177, CA11, ATP6V0A1, SUZ12, PTGDS, AMPD3, RNF122, CPEB2, SELENOF, LARP4B, CSPP1, GPD1L, PYGM, GALNS, COMMD6, ICE2, ASPM, ZNF518A, ITGA7, RFC1, ADAMTSL3, UBE2O, PEX16, LRRC20, ZNF219, OTOG, CHRNA2, TNFRSF4, GPT, MTA3, ASB3, KIAA0825, EGR3, DCLRE1C, PCNX4, CNNM3, ARHGEF1, ZBTB7B, PTCH1, RNF111, NDUFS7, SLF2, OGFOD3, TMEM108, PRR22, HOXD3, FAT3, ZNF565, FUT1, NOP9, MUS81, NCDN, SAP30, TMEM26, TMTC3, TEX10, CYB5D1, SLC35D1, ZMYM5, SATB1, MYO10, COPS2, ZMPSTE24, BMPR1B, AKIRIN1, IFNAR1, CAST, SLC7A4, TMEM168, CD55, SHKBP1, MKS1, RRM1, NECAB3, DOLPP1, RPF2, AGBL2, ZNF654, IRAK2, CALCRL, OBI1, CDC45, HYKK, CRLF1, TCF7L1, LYPD1, GLI3, PCDHGC3, DOT1L, PALLD, KIF1A, PSD, PODXL, ZKSCAN8, RING1, LARP1B, ACVR2A, PRR7, EMC4, ZNF22, MAP3K7, ETF1, FAAH, RPAP2, POLR2J, NHSL1, UNC13D, PRX, RASL11B, FBRSL1, LYRM2, BCL2L12, CBLN4, ACCS, IBTK, SEC22C, PIGN, IMPG2, NUBP1, NUDT12, KIAA1614, AK9, HLCS, FLT3LG, UBE3A, MIER3, TRIM59, CARD19, QSER1, KSR1, MED25, PPP2R5B, RGS20, SLC25A34, DNAI7, KANSL1L, BDH1, PIP5K1B, TRIM23, STYX, FZD3, APBB1, YPEL2, PHF1, PKD1, ZNF793, USP40, LAYN, CTDSPL2, PML, TRMT10C, IMPDH1, ZFPM1, ERCC6L2, D2HGDH, RAB2B, HOXC11, SSC5D, GEN1, IFFO1, EFS, AMPD2, HRH2, DET1, PAK2, HPS5, ABHD1, RHBDL1, SHARPIN, RNASE13, TRAF5, GCNT2, RPH3AL, MAPKAPK5, MPLKIP, GFRA4, ETAA1, GRIN2D, WWP2, ADAM20, CDCA8, BICC1, LZTS1, ZNF684, CNKSR1, NAIP, FER1L6, SNTB2, TMEM54, NARS2, NEMF, DENND2C, TDRD7, PASK, DNM1, YPEL5, SIPA1, ARHGEF28, PROSER1, MFSD2A, TRMT44, KITLG, DOP1B, CDK17, ARSA, JAK2, SHANK1, SMAD7, WDR11, TRAF3, AUTS2, KBTBD3, ALDH4A1, PFAS, CRTC3, CKM, COX19, ANKRD17, E4F1, ARHGEF10, CMYA5, SAP130, ZNF200, FHAD1, ZBTB3, HMGCL, RAE1, COX5B, BCL6, THAP12, ING5, PTRHD1, ZBTB9, JAG2, TICRR, TRIM66, CMTR2, GRN, GMEB2, CDC42BPB, MSANTD3, KLHL23, SMIM13, SLC9B2, INPP5F, TRAPPC3L, CNST, PRSS12, RTN4RL2, CPAP, TGFBR1, HOXD10, METTL14, CCDC89, TSNARE1, ZGPAT, EVI2A, SLC40A1, UTP23, ARHGAP42, ASB16, PTGDR, PEG10, HMGA1, TAF4, OSCAR, PAX9, PURB, BORCS6, HNRNPA1, TSTD1, CAND2, BAZ2A, KIF27, CBR3, RICTOR, MYNN, RPP40, PRDM6, CGAS, TNFRSF12A, MMP11, ZNF24, TNS1, SLC30A5, PINK1, DUSP19, DCAF15, DGCR6L, SLC35B3, TSTD3P, DENND6B, GPR27, ASXL2, SAMTOR, PCDH20, CATSPERD, MLH3, FDXACB1, NRN1, ABHD16A, NRSN2, P2RX7, PCDH9, ULK1, CARM1, PNKP, ISG20, BCL11B, TLR10, RGS10, LATS1, CHD1, CARD9, NUDT4, ACAA2, DACT3, SLC39A7, PSMB8, UTP18, SH3RF3, INTS9, LMNB1, RAB11FIP3, CSRP1, TCTA, LPAR2, PLXNB1, LRFN1, EXOC5, PPP2R3A, SLC6A20, BRCA1, SIPA1L3, SLC39A10, DGKZ, LRRC14B, SHLD2, ACAD10, ST8SIA2, NPR2, ABHD6, BRCA2, HECW2, H2AC19, PROKR2, CTSF, THAP6, RERE, PKD1L3, SYDE2, ZC2HC1B, CAP1, PFKP, CHRNB1, RAB32, CCS, RAB4B, PITX3, RCE1, SUPV3L1, ITGA6, CD164, FAM193B, CSNK1G3, EDC3, CDH24, ZNF677, MXD1, PKP2, NFATC1, SOX13, PHC2, ARRDC3, ODAD1, RPL22, TK1, ANKRD46, MED16, QTRT1, RHBDD3, CYYR1, PRPF18, OSBPL7, SLC16A9, SRF, ST13, FEM1B, C8G, ANAPC10, ACAP3, MTPAP, GRID1, COMMD9, AKAP9, CCDC14, MAST2, ZNF420, RMI1, CTU2, SOX9, TDRP, SPG11, REV3L, NELFCD, EIF3B, SLC35B4, ABCA1, CARNS1, MAP2K5, HAUS3, TMEM120A, CEP290, MON2, ADGRB2, RSPH3, APOBEC2, SEMA3E, RSPH6A, ZMIZ2, SPECC1L, CDC14B, WAC, SMIM26, MFAP2, TANK, ZNF189, TBL3, ARRDC4, CDRT4, ZFPL1, ZNF580, FAM8A1, SMPD4, RMP64, DCUN1D1, PIK3CA, PARD6G, GRINA, CDC7, TCF7L2, TCIRG1, LNX1, COL5A3, TMEM69, EFNA4, RPL30, KLHL28, SELENOI, ALG10, ARHGEF4, FADS2, GALC, CTXN3, PTPRN, CDKL1, ZNF175, GFRA3, LRSAM1, TSLIG1, LCORL, MBOAT1, MORC3, FZD5, MYO9A, CCIN, CMTM3, SGSM2, POLR3G, LSM1, PTPRU, MTERF1, GPR65, GPR155, ZNF354C, ACTN3, TMEM145, REEP2, RALGAPA1, RGMA, AMDHD2, LCA5, WTIP, SCARF2, MMP28, TRIAP1, SLC16A7, ZBED11, RTKN2, RUNX1T1, MICAL2, SST, KMT2A, BIRC6, VGLL2, NT5DC2, KBTBD6, TAF6L, FUT8, CSTF1, ZNF350, N4BP2L2

Column: fcell-09-785380.nxml--Gene_name
Caption: genes mRNA expression in Table 3. (F) Heatmap of 15 genes mRNA expression in **Table 4**  Top 15 down-regulated m6A methylated genes between DMGs and DEGsNOTCH3HCRTR1DHRS12SOX9PYGMPPP1R13LAUTS2CKMSLC26A10SNAP91ANPEPMKI67INAFOXP4POLD1
Genes (14): SOX9, DHRS12, POLD1, MKI67, PPP1R13L, CKM, SNAP91, HCRTR1, ANPEP, FOXP4, AUTS2, PYGM, NOTCH3, INA

Column: DataSheet6.XLSX-DEGs_up_in_DM_inputvsGM_input-gene_name
Caption: Click here for additional data file
Genes (902): ANPEP, TRIM55, PITX3, CTXN3, LLGL2, MTSS1, MGAT4A, MYOZ3, KHK, ATP9A, GDAP1L1, INSYN1, ST6GAL2, REP15, THAP5, SMAD2, CACNG4, ODAD3, SLC1A1, PKDCC, SFRP1, LGR5, SEMA6A, MOCOS, TLE1, SLIT3, PID1, PDE5A, ADAMTS6, CYP39A1, PHLDB1, LBH, TGFBR3, AOC3, JPH1, GNPTAB, CDH6, MYOT, MAFF, REV3L, AHNAK2, GRK5, SMPD1, AGL, ADGRD1, PLXNA4, HSF4, PDGFC, EGFL7, STAB1, SDK2, INA, JCAD, LDB3, WT1, TMBIM1, MLXIPL, LRRC55, ISLR, SYNPO2L, KCTD20, PLPP3, CIDEC, RHBDL1, HHATL, ITGA6, CD302, TEX14, ACSS2, H1-2, HECTD2, CDH11, S100A1, CD55, KIAA0040, BMAL2, CALCRL, STON1, PPP1R3A, PMP22, GNAL, CLYBL, PLA2R1, HSPB3, FGF2, TP63, HRCT1, THBS3, ST8SIA2, EPS8L2, DHCR24, INCA1, HJV, FZD9, TBC1D24, THPO, SV2C, CCN4, FDFT1, ABHD5, KHDRBS3, SYNGR1, DAB1, CTSK, ABHD16B, FAM229A, MYO5C, CSPG4, TNNC2, MTURN, RIMS2, ZFPM1, GAA, NRBP2, SYNPO, DHRS12, MYBPC2, TMEM158, MYPN, CDH10, TFAP2A, PITPNM3, NOTCH2, RNF217, SLC12A7, VNN1, HRC, NECTIN4, CTNNB1, MYBPC1, ARSG, IGSF10, LENG9, GRINA, MYRF, PLN, TBX15, H2BC21, PTPN14, ZFP36, JAZF1, CES2, MFAP5, LRCH1, TMEM132B, CYTIP, CTSH, MASP1, TMTC2, PPP1R42, AIF1L, PTPRU, ZBTB8A, GAS6, KDM7A, AOC2, FN1, NID1, OXT, ADK, INPP5K, MYH3, RRAGD, DEPP1, ACTN2, STEAP2, INHBA, CYP4V2, TMEM63A, MSMO1, CCL5, DNAI4, MYL4, OSBPL3, HCRTR1, CBLN3, TAGLN3, DOCK3, PVR, MYH6, CFB, ARHGEF28, PLD1, CDH1, RARRES2, GANC, LTBP1, SULT1A1, ITGBL1, FAIM2, SEMA3B, PTPN5, FGF18, RNASE13, B3GNT8, PRR22, HIPK3, NGF, MRLN, DNAJB4, CPT1A, RABGEF1, SEMA3E, ARSA, ASB16, PKIA, RBFOX1, DTX4, TTC9B, HMGCR, STEAP1, ABCA3, SVEP1, MT1A, KLF5, SLC35E4, S1PR3, SH3RF3, NUPR1, CLMP, FAT3, NDRG1, PRKAG3, JMY, KCNN2, CRTAC1, SMIM5, SLC66A3, DTNA, MGP, CRACD, YPEL4, CACNA1G, CD36, ADAMTS16, ACER2, MYH8, ARPP21, GATA6, CNOT12, CORO2A, SORT1, C1R, MMP2, CD274, MYO18B, SCUBE2, DUSP28, RSPO1, PPIP5K1, EFEMP1, LRAT, ELOVL5, TNNT1, MARVELD1, BCL2L11, RILP, RAB23, FDPS, TMEM182, COL18A1, NDFIP2, TIMP3, COL6A5, RANBP9, MYOZ2, SFRP4, TNFSF18, FAM13B, NKAIN3, DKK3, PTGS2, CPE, CACNA1C, ELOVL2, TRPA1, WIPF1, HMGCS1, HIPK4, NKD1, SORBS1, SNTB1, EPHX2, RUBCNL, SEMA5A, BEAN1, DPP7, PDE3A, DOCK5, NCKAP5, PCDH20, NPDC1, PLEKHA7, PHLDB3, KLF13, EGR3, GFPT2, MATCAP2, ANGPTL4, PODN, FAM180A, LDLRAD4, ZNF345, SREBF2, AFF1, ZNF219, CADM4, SHANK1, SERPINF1, UBE2L6, TNXB, THBS4, PPP1R13L, KLF15, NR4A1, SHBG, ITGA11, SQLE, SACK1H, APBB1IP, RASGRF2, HSPB8, KSR1, GALNT18, ENPP1, ABTB2, SEMA3C, PRNP, ZNF3, ABCC9, INSIG1, IP6K3, ADAMTSL4, PODNL1, CRABP2, GNG7, WIPF3, MAPK11, FZD6, LIMCH1, CTSB, RAPGEF4, CCDC9B, ALDH1A1, TMOD2, NPNT, MTTP, FBXO32, QRICH2, PRSS8, SAMD15, BAIAP2L1, FZD7, CD247, KIF26B, COX7A1, ANGPTL1, ZNF782, RNPEPL1, LRIG1, CAMK2B, ABHD15, DPP4, TRPM6, LRP1, AFAP1L1, NR4A2, CNNM2, ANKRD31, MAPK13, MYH7, GNAS, IRS2, FKBP5, INPP4B, ME3, SLC4A3, MYL1, AUTS2, LIMS2, VEGFB, RGS9, USP53, SLC16A12, SST, C4orf54, SLC22A31, BHLHE41, S100A13, APBA1, GJD2, TMEM38A, SOX6, DCLK2, FZD1, QSOX1, PRAG1, XDH, NOX4, MFSD6, CASQ2, LVRN, PRR16, ITGA2, CADPS, MYH2, PHTF2, ARL15, GMPR, NTNG2, PTGS1, DRAM1, ZFHX2, CALCB, FSD2, CHN2, GPR75, IL17RC, NRAP, TNPO2, TNS1, MYOZ1, PPP2R2B, CCER2, IGFALS, PROSER2, ZMAT3, ADAP1, C6orf132, CTSF, ITGA4, LY6G6C, ITGAV, KCNN1, TRIM63, AEBP1, CGN, MEDAG, ADCY6, ISM1, CELA3B, PLXDC2, EGR1, FLYWCH1, IGF1, TACC2, WASF3, EYA3, KCTD12, ARL4D, SLC44A3, NEURL1, KIAA1671, SELENOP, SLC43A2, CSRP2, RIMBP2, OTULINL, TENM3, AMPD1, ZNF502, MNMIP1, SNX29, SNED1, RECK, PANK1, SOD2, DRC9, OSTM1, PPL, CACNA1S, ADAMDEC1, CCL2, CMYA5, PAMR1, FAP, HNF4G, TMEM132A, RGS4, CTF1, NOD1, SCG5, KCNK12, JPT1, BSN, TNS3, PLEKHA4, ABLIM3, ABCA10, ANKRD23, SCRN1, IGSF3, CALHM5, PLPP1, MYO5B, MAP3K6, EXD3, BMP4, FNDC3B, BDKRB2, C3, IL27RA, REEP1, MDFIC, MYCL, SPP1, TTR, SNX24, CFH, CCDC88C, KIFC2, AHR, KALRN, RYR1, PDK4, COL6A6, MDM2, FGF10, GRIN2C, LINGO1, TTC9, SLC6A16, GPX3, P4HA3, OXTR, ASB14, GRAMD1B, HIF1A, HSD17B14, LYRM7, SCD, IDI1, NUDT4, ASB5, CAVIN4, BRPF3, RFLNB, IDUA, RNF34, NYAP1, ZNF568, RGMA, KCNA6, TLE2, NOS1, FAR2, F3, CLIC5, FNDC1, HHAT, CD9, PEX5, SPINT3, ADAMTS17, APBB2, TNNT3, CAV2, KCNJ11, TXLNB, CDK5R1, INHBB, OAF, ENTREP1, FILIP1, SHISA4, IGFBP7, MAP3K8, COL16A1, PFKFB3, CTNS, HTR2A, PRKG1, CST6, CPZ, YPEL2, CKM, LSS, MYOM2, CCSER2, APOBEC2, CEND1, SLC25A42, STRA6, ADAMTSL2, TSPAN13, ARAP2, PGM2L1, CPT1B, ABLIM2, ELOVL7, GAB2, SLC25A23, ANKRD44, SPOCK1, CPM, PRICKLE2, SGK1, ANKRD2, ULK2, SLC36A1, MAN2B1, MEI1, COL8A1, FAM43A, COLEC12, SGCD, CAPN3, KCTD7, MCF2L2, STRIP2, SIPA1L1, DACT1, ADGRL3, VAMP1, TNNI2, SNX33, VASH1, SLMAP, CRH, SERPING1, GLCE, KLHL31, RAPGEF1, VAV3, SYNJ2, TNNC1, PYGM, RNF168, PDLIM5, KANK1, BMP6, BEST3, DUSP22, NFATC4, NT5M, SPTB, CACNG1, KCNC4, CCBE1, LMOD3, EEPD1, VWF, FNIP2, APC2, IL1RAP, PRSS23, BEND6, CASZ1, SOX11, EGLN3, SFRP5, FGR, EPPK1, PTX3, QTMAN, SEL1L3, DPYSL5, CCN2, PTPRM, DBNDD2, PMEL, EXOSC9, MARVELD2, FOXO1, MYL2, C2, B3GNT2, F5, NPR3, DLK2, PKD1, CCKAR, TNNI1, DDAH2, MYO1C, APOD, WFDC1, GPD1L, TMEM278, COL12A1, EMP1, SLN, ZNF853, MYH11, ELMO1, RAB40B, KLF11, SYNPR, RAP1GAP2, GRIP2, TIMP2, ERBB3, GABRA2, ACAN, IL1R1, STX1A, PERP, COL5A3, ENPP5, PDLIM3, SPSB3, ROR1, RNF144B, AVIL, VGLL2, FAM20A, MACF1, GPR17, C8G, ERG, BOC, PTGFR, GINM1, SIRT3, SYPL2, ABCA2, TRAPPC9, ARAP1, CDKL1, CYP21A2, CA2, OBSCN, LGI2, PPM1E, FBXO44, PRR7, JAM2, SDK1, C1S, AMDHD2, LOXL4, HTR1B, MPPED2, PDE4DIP, C1QTNF1, ZNF618, CYP51A1, SACK1G, ZNF106, TRIM54, RGL3, N4BP3, AGMO, TSHZ2, ZFP1, C4A, KIAA0408, CABLES1, MYO16, EREG, ANGPTL2, ABCA6, CFAP70, MAP3K7CL, PKD2, MST1R, CTSV, CAMK2N2, ADCY7, SERTAD4, ADAMTSL1, MB21D2, PPP1R1B, FMOD, CHCHD6, MRGPRF, THEMIS2, PCSK6, RUSC2, THBS2, RGS14, PEAR1, SNAP91, GDAP1, RAB3IL1, GLIS2, MYL3, ASXL3, PDPN, KBTBD3, C1QTNF5, EGR2, NRCAM, NR4A3, ITGB5, PRSS35, TLR4, MYO10, PMEPA1, ITPR3, CECR2, PCDHAC2, GFRA3, FITM2, TFR2, CNTNAP1, TMEM98, PEG3, TENT5B, MYL6B, ARHGEF3, SCN3B, ANTXR1, STK38, LTBP4, NEB, LDLR, CYP3A4, GABRB3, NID2, GPR153, TMEM108, MAF, FOSB, TNNT2, ST3GAL5, THRB, LMOD2, BPGM, SOBP, XYLT1, AMIGO1, SMOC2, CTDSPL, KCNMA1, MYBPH, CCDC3, SMPDL3A, MEGF9, HSPB2, DAB2, ACKR3, NEGR1, ATRNL1, MEF2C, PITPNM2, TOR1B, BCL6, ACKR4, TNN, ANXA8L1, MYF6, IQANK1, NR3C2, MYLK2, STK17B, ABCC3, PER1, C1QTNF2, KCTD11, SC5D, DDX25, CREB3L2, MYL11, LRRC4, HSPA1A, ATP2A1, SVIL, GATM, DSG2, WWTR1, TMEM132D, CSRP3, PNRC1, R3HDML, BACE2, MFAP2, ZBTB47, RASL11B, PARD3B, DCUN1D2, NEURL2, TRIM31, RNF227, FAM3C, DHCR7, SHISA2, GPRC5A, GPNMB, UAP1L1, WHR1, UBE2QL1, EML5, SMYD1, CHRD, ABRA, PCDHGA3, SGCG, CAMK2A, TBC1D2, SERTM1, PTGES, AMY2B, RAB15, ARSK, ABLIM1, PNPLA1, ARHGAP44, TSPAN33, MCOLN3, GABRB2, ABHD4

Column: DataSheet6.XLSX-DEGs_down_in_DM_inputvsGM_input-gene_name
Caption: Click here for additional data file
Genes (1105): CENPU, ADAM8, MAP1LC3C, MAPK8IP1, KPNA2, RMI2, ADD3, IFIH1, ADORA1, NEK2, TONSL, PCDH18, CD37, GPRC5C, TUBB6, CA4, AGTR1, KCTD8, IFIT1, RFX5, VRK1, CCN1, PLEKHG4, RAD51C, COX8A, ATP1A2, CHAF1B, MDFI, THSD7A, LNP1, DLX1, TTK, ESM1, CDC25C, UBASH3B, CPT1C, SRSF12, ITGA1, RPS29, GRIA1, ACSS3, CREB5, CAMK2G, RECQL4, DAZAP1, GSTM3, ZBTB3, FGF1, HNMT, GLP1R, CIART, WDR86, PTMA, PAGR1, MIS18BP1, TCF19, RABGGTB, DLX2, TMEM40, ARID3A, CDC25A, ACVR2B, NTS, HAPLN3, H2AC20, DNAJC12, ESCO2, E2F2, GSTM1, IARS1, KBTBD6, RRM2, MOV10, PRR11, NUF2, PLCG2, MATN2, TOP2A, MDH2, FANCI, NOTCH1, MXD3, CEMIP2, CBLN4, XRCC2, ELN, STON2, DTL, ZGRF1, SLC6A17, SLC7A8, PDIA3, DCBLD2, ANO1, SUSD5, UCP2, SPC25, E2F1, UBE2S, COX7A2, BUB1, KCNH2, FGF7, MTBP, RASSF4, KIF22, MTUS1, SOCS2, DICER1, CPAP, NOTCH3, POLE4, FIGNL1, MEGF10, HIGD1A, EMILIN1, HSP90B1, TSPAN15, CNTNAP4, PLK4, BCHE, CDH18, ACSF2, NAP1L5, ACAT1, STAC2, UBA7, DPYSL4, RPRM, PPP4C, NDC1, PHKG1, PDIA6, CCDC88B, DNMT1, ARHGAP45, RDM1, SP140L, RUNDC3A, FHL2, CENPF, NIPSNAP3A, DBP, GINS1, GUCY1B1, LIN7A, HYLS1, LITAF, SPARCL1, DIPK2A, GINS4, SCN1A, FKBP11, CLSPN, HDDC2, GNG2, ISL1, CNDP2, SHTN1, ITGA7, AMIGO2, KIF11, MAP3K21, TET1, TNFSF13, TYMS, CADM1, APOBEC3H, DNAJC6, PCBP3, ULK4, H2AZ2, QPRT, DSP, NES, CASP8, SAMD11, TTLL7, XKR8, CENPT, CTNNA3, SUSD2, SH3BP1, PPP1R27, CDCA7, KARS1, KIF5A, VWA3B, RAD54L, FZD5, KIF18A, LBR, CD44, VASN, IGFBP6, HEXIM2, NRP1, P2RX7, ATOH8, NACA, REEP4, LIPG, GUCY1A1, SULT4A1, RPL27A, CIT, BRCA1, ARHGEF39, LCA5, SACK1D, IKZF2, FAM149A, RRAS2, SMC4, KIF23, NFIA, COPS9, PTPRN, STMN1, EZH2, MYBL2, RGS20, PIK3R3, EYA1, CERK, CHST9, DEPDC1B, SLC24A5, BORA, SRSF7, MYBL1, PSMD8, BANK1, AGO2, AAAS, IGFBP2, HENMT1, RGS10, IGFBP3, PCSK4, MOB3B, PCTP, GATA2, RAD18, BCL11B, PLA2G7, DNAJC22, SLC39A8, TOMM5, SOX9, OGG1, CA3, CCNB2, LPAR2, PTRHD1, NPC2, UHRF1, LSM3, CKAP2L, CHST6, ID1, CGAS, CISH, LDHB, GBP5, APOLD1, ARTN, PARM1, CENPQ, ASPM, PMF1, LRR1, KIF18B, ELAPOR2, RAD54B, SLC22A23, GLIPR2, PLCB1, MMP19, SPSB4, CCDC34, SH2D3C, TICRR, TMEM258, FILIP1L, KIF24, VANGL2, GSDMD, XPO1, DLX3, P3H2, INTS7, LRRC32, SNAI2, ANLN, PNKD, NCAPD2, CDC20, RPL35A, EMILIN2, PRELP, AHCY, FOXE3, RPL7, NDRG4, RAB3A, WSCD1, RPL3, TNFRSF6B, EPDR1, GRIP1, MRTFA, CKS2, PDE4B, DLGAP1, ANKRD28, UBALD2, BCAM, PLEK2, NUP210L, OLFML2A, KIFAP3, NUAK2, ERGIC1, SNRPA, GJA5, FOXK1, SLC39A10, CENPN, FAM161A, ZWILCH, MCM5, CISD1, CCN5, EPSTI1, CHEK1, CORO1A, FBN2, NNAT, BCO2, NRM, CHD5, DCBLD1, TTF2, LMNB1, SMAD6, FGF22, NCAPG2, SLC16A1, DBF4, MEOX1, ECT2, CDT1, LFNG, LMNB2, KDM6B, NCAPD3, HOGA1, TOR2A, PSMC3IP, LAYN, GALNT7, MAP4K4, TLR2, KBTBD11, FMN1, CDKN3, HMGB1, PAK4, CASP4, TPX2, CSTB, CENPA, TSPAN11, TRAIP, ZCCHC3, PFN1, PKHD1, AQP4, PLCD4, NETO1, PHF19, TNC, PROM1, AANAT, TROAP, RPLP2, CCSAP, ITGB4, RTKN2, TMEM106A, AMPD3, LONP1, DDR1, PIANP, PSD4, MSTN, GCNT1, IFI44L, ASF1B, CHCHD10, SMC2, FGFR4, RAD51AP1, TRIM47, CCN3, PBK, LRRCC1, DAPP1, GHITM, KIFC3, SLFN11, CAND2, MIS18A, ATXN7L1, ACOX2, RNF122, TMEM200C, CRB2, VEGFC, CMC2, KNL1, SHMT2, RANGAP1, EFNB3, KIF21B, PRKG2, MND1, ST8SIA4, ITIH5, PSD, CDON, FRRS1, HOPX, ZYG11A, ADH5, MGLL, MARCKSL1, CDKN2D, RTP4, RFX3, CCDC167, RIMS3, PDLIM1, LRRC49, GRID2, UQCC2, MAP3K11, PPIF, DGKB, MYF5, TGFB3, MACC1, DNAH11, RNASE4, PTPRN2, RPA3, NABP1, KLHL32, PRC1, ITPRIP, SORD, ST8SIA1, POLR1F, CENPP, ACSL6, GLI1, ADGRG1, MMS22L, ANXA2, HLF, TSPAN9, TTYH3, ST3GAL6, FABP7, IL33R, ALG8, WDHD1, AUNIP, STING1, IL15, PSRC1, SERPINH1, GDF11, CRLF1, RARRES1, LURAP1L, ANGPT4, CENPE, KNSTRN, PAPPA, RPN2, CTH, CPA5, CTSC, SOX8, GRP, SCN7A, ARHGAP33, HES1, LBX1, POR, UBXN2A, C6orf52, FBXO5, HR, ORC1, PRKCQ, BSG, ARF3, CATSPER2, MOGAT1, MINAR1, RPL24, KIF15, SIX1, CDCA8, TMEM160, INPP4A, TNFSF8, PDIA4, MEGF6, TRAF5, PCNA, DKK2, NDC80, ATP5MC3, CRISPLD1, CHST11, TIAM1, NT5DC1, FRMD4A, ATP5ME, BCAR3, POFUT3, PAK6, CENPH, DLGAP5, TSPAN5, FITM1, RHNO1, CYRIA, ID2, SMTN, CTC1, PRKAR1B, HMGA1, CALR, EHBP1, NUSAP1, SPC24, DDIT4, MTFR2, UPP1, LCP1, HDGF, FRMD4B, TSTD1, UBE2C, MCCC1, P2RY1, LGALS3BP, CENPL, ZNF462, CHAF1A, DUT, MBOAT1, NOG, TXN, CEP78, DYNLT2B, LYN, EXO1, TUBB, NUDT1, ST6GAL1, FCGR1A, KIF20B, MASTL, PPP1R3B, MCM8, SPDL1, SMTNL2, TGFBI, DIAPH3, CXCL3, PSMB6, LPCAT3, LAMA5, PDE7B, CCND2, RPL11, SGPL1, LPL, ADAMTS14, IDH2, PIWIL4, FBLIM1, FST, SUCLG2, CCNA2, ARMH4, PLIN3, ARG2, NDUFA12, GTSE1, RBM44, POLQ, CCNB1, SLC25A37, PC, APELA, DEPDC1, CDCA3, HEYL, RPS28, CTSO, AS3MT, PTPRR, EIF3F, SPAG5, DNAJC15, JAKMIP2, CDCA5, SPATA6, ADA, E2F7, MMP11, GMNN, ZBTB25, CD200, ADGRL1, PCP4L1, NIPSNAP1, MX1, SEM1, DUSP16, CFAP61, PYCARD, SKA3, NPM3, ACTB, ADAMTS1, MCM4, EXTL1, FAM110A, BRCA2, FANCD2, CDH24, CEP128, DUSP7, ERRFI1, DAAM2, KERA, FABP3, RAD51, NEIL3, KIF14, TAGLN2, RPS10, G2E3, HMGB2, SMAD9, RNASEH2A, SLC6A13, PHGDH, BAHCC1, ATAD2, RPL22L1, WWC1, PDE3B, WNT9A, IQGAP3, CDC42EP1, PM20D1, NCALD, IRS1, E2F8, PHACTR1, RAP2B, HUNK, RPS23, HNRNPA1, LAPTM5, CKB, STC2, ABTB3, JAKMIP3, KIFC1, NEDD9, ALDH16A1, DECR1, POP1, RHBDF2, KCNH7, NDUFS4, FAM89A, PDE1B, AGER, SLC7A5, OTOG, DKKL1, CDK1, ERO1A, BIRC5, PAX8, MET, PSMB5, LRRN3, CLDND1, SOD1, SEMA3F, H2AZ1, RNASEH2C, PRKCB, EHHADH, LRIG3, CEP72, BICD1, SPEG, DTYMK, CSKMT, NME2, GNAT1, PCED1B, STK31, COL17A1, ADAMTS4, HMGN1, DNA2, IL10RB, PCCB, TACC3, FAM13C, TMEM26, SHCBP1, PAG1, SMURF2, NDUFC1, SH3BGR, POSTN, BCKDHB, SLF2, PPARG, COX17, PCLAF, POC1A, AGBL5, PARPBP, NCAPG, AURKB, TMEM59L, LACC1, GLRB, SIM2, MEST, RUMY1, CHRNA3, SHROOM3, UROS, LAMA1, GAPDH, MDK, ACSL5, OR51D1, ARAP3, ABRACL, ABCA1, TUBA1B, RAB26, RNFT2, FGF5, TRAF1, TMEM196, HJURP, SOX12, IL7R, PCDH1, ARL3, MSH2, KNTC1, MRPS24, SF3B5, ARL6IP1, ACVRL1, ETV1, TSPO, SLC38A3, ERICH5, CHST1, TRERF1, CHST15, SLC7A11, COXFA4L2, FGFR2, PAX3, SGO1, MIF, TC2N, GPAT3, TANC2, HNRNPD, CYP2B6, GALM, CENPO, ZBTB18, FER1L6, STMN2, NEMP1, MCM7, IPPK, CCNF, TINAGL1, FADS6, RUNX2, ANXA6, OGN, MPP7, CCDC50, SUB1, CENPW, SLC9A9, DLL1, OIP5, ADAMTS9, IGFBP5, CSE1L, RNF145, MCM2, CBX2, SP7, LGALS1, MRPS15, CKS1B, PIMREG, STK32C, UQCC5, SGO2, PSTPIP1, SPINK5, TMPO, UCHL1, PGAM1, MKI67, RPS6KA1, PLK1, HRH2, BLVRB, GIPC3, TUBB2A, RSRC1, LRRC15, PGAM2, SHISAL1, PTTG1, AUH, GABRG1, EEF1A1, CHEK2, UNC13D, SELENBP1, CKAP2, SDF2L1, DOK6, ENO1, NASP, NR1D1, FBL, RGS3, IL31RA, RELL1, RPGRIP1L, CALML4, AP1S1, MGST3, CLEC3B, TM6SF2, IRX3, BUB1B, FPGT, SPCS3, CPXM1, GINS2, TUBB4B, RFFL, CEP55, TDP1, DBF4B, CFAP90, SLCO5A1, TUBA8, RRM1, ARHGAP26, RCOR2, DHX58, NSD2, HMMR, ATP5F1E, EPB41L2, ABCC6, SLC16A11, CCDC158, NEFH, RPL17, PER2, GGT5, CEP152, STX3, LIPT2, STIL, CDK3, POLR1D, CENPS, BLM, IER3, PSTK, SV2A, POLD1, DDIAS, ID3, KCNK5, MARCKS, EYA2, FRMPD1, TMEM65, NAP1L1, GDNF, NT5E, ESPL1, SAPCD2, ATP8B4, CTNNA2, IL6, IL18R1, TNFRSF21, COXFA4, MYOD1, LSM4, SKA1, ODAD1, SPIB, CCDC12, CCDC102B, DSN1, ALCAM, MDH1, TWIST1, IFI35, CENPX, ATP5IF1, HMGA2, POLE, GASK1B, EPHB6, PSPH, SVOP, AURKA, HPGD, HYAL3, GEN1, PCK2, GRIK2, IRF1, ANKRD10, DOK5, SYT17, DLGAP3, TNFSF15, SH2B2, GJB3, LPCAT1, LIG1, CARD10, GAS2L3, RCN3, MT2A, ANP32A, MCM10, RUVBL1, FAM234B, TOP1, SNRPE, LPP, PAN2, PCDH17, PLXNA2, STXBP6, MCM3, MRC1, POU2F1, SLC40A1, NTRK2, GJC1, DSC3, PODXL, FOXP4, TRIM59, CORO6, HEY1, CDKN1C, NUDT14, ALDH5A1, RGMB, KCNAB2, DRC10, MAGOHB, PEG10, CDCA2, PTCH2, ADM, NCOR2, MELK, FEN1, BCAT1, FOXM1, PSMB8, CDC45, CXCL2, INCENP, DUSP8, LSM6, GGT7, SNAI1, CLMN, CHTF18, CCDC69, CIP2A, HELLS, RPL37, PAX7, VIM, POLA2, MTMR7, MBP, SCFD2, CCDC18, LIN9, VCAN, MYEF2, KIF20A, ACTA1, GRAMD2A, INHBE, OCIAD2, CDKN2C, SMOC1, ECSCR, RGS17, TRIM34, CHL1, DDAH1, CXCL10, SEMA6B, VGF, RCSD1, ATP8A1, SLC14A1, WNT10B, CYYR1, IQGAP2, SYCE2, TUBB2B, HSPB7, HIBADH, DEPTOR, CDC25B, NUDT5, KIAA1549, RACGAP1, PRDX5, RAPGEF3, ID4, KANK4, PRDX1, AQP11, KIF2C, PCOLCE2, NCAPH, CXCL5, PDGFA, ACTRT3, TRIP13, DDX39A, MYB, ANGPT2, ATAD5, TXNDC17, TSPAN2, FZD3, TUBA1C, CDC6, NANOG, MGME1, UGCG, POLE2, P4HB, MCUB, CENPK, FAM107B, PSAT1, BRIP1, ACRBP, SMIM8, TK1, STK33
